Paper: PMC8938861 (part 2 of 4)
Source: Rummagene, which extracts columns of genes from supplementary tables. Genes are given as human symbols even where the study used another organism, and not in the table's order.

Column: mmc9.xlsx-Table_S7_DEG_w6w0-Unnamed_30
Genes (2316): ATP5F1A, RASGRP2, CD3E, RAD9A, MRPL38, KGD4, MANBAL, POGLUT3, B4GALNT4, INIP, CDON, PRKAR1B, DDHD1, DPY30, PPP2R5D, RPS27, SLC25A13, STARD9, PFKFB4, MTRF1, FCRLB, YWHAB, BCL7A, RABIF, FRMD4B, MROH6, BLVRB, FBF1, PLVAP, C2orf42, DENND6B, XRCC6, ELAC2, ZMPSTE24, NTNG2, ING4, RUFY4, EXT2, STN1, ZMIZ1, PRPSAP1, NHERF1, TNIP2, ZNF662, TRIM28, SLC30A4, PRPF18, MCEE, ATXN10, MDFIC, ACOT13, DUS1L, PRKAG2, RABEPK, LAMP5, RPS18, SNTA1, SESN3, CCDC159, HEPACAM2, ABHD14A, TMPPE, KRT1, SLC14A1, DNA2, ADD3, E2F2, KLHL7, SEMA4C, SORBS1, ARG2, ZNF574, LRTOMT, ANAPC11, SNX13, DNAL1, AMPD3, ZNF571, CALM1, SCP2, ORC5, PTPRCAP, IL27RA, ADGRD1, TAB2, CNP, PIK3CB, ATP5IF1, MLH1, DDX28, U2AF2, INTS10, STOML1, FSBP, COL1A1, TMEM50B, BRCC3, SLCO3A1, SYNGAP1, PIN1, WIPI2, NLGN2, GTF3C1, GTF2IRD2B, ZNF585B, MCM5, BIRC2, IL32, KBTBD4, MAD2L1, VKORC1, ASCL2, SMARCA5, RGS14, RPS3, CYP4F12, ERG, PSMF1, SPATA6L, SH3BP2, DNAAF2, PARN, RPS15A, L3MBTL1, EHMT2, LMNB2, DENND4C, ACSL5, CHST15, ATP6V0A1, GTPBP10, MIF, ISCA1, TMTC2, OSTM1, SPOCK1, MRPL48, ADIPOR1, TCTN2, DDHD2, METTL9, PHB1, ADSL, NDUFS3, ZNF428, MBD6, ZNF217, LCK, LYL1, ZFP69B, LDLRAD4, DDX60, SENP3, PBX1, ENDOG, TBCC, SLC48A1, NRSN2, MYO19, NUMBL, ZNF569, L3MBTL2, VPS16, MYL6B, NEURL4, ENTPD1, FBXL17, DNAJC14, CUTA, LAT, ZNF623, NHP2, NBPF14, SLC9A6, DNAAF9, ORMDL2, SLC39A10, FECH, HMCES, LMAN2, SLC22A15, HLTF, MRFAP1L1, SURF2, SFXN5, NKIRAS2, SLAMF6, GABBR1, CDC42BPA, ZFTA, ACVR1C, NR6A1, TBL3, PCGF6, NIP7, GCSAML, XPO7, KIF2A, PRIM1, SLC11A1, ZNF23, LRRC28, AVEN, RAN, GABARAPL2, GLT8D1, ZNF527, SIGMAR1, STK26, PRMT2IP, TAF9B, KIF5C, CZIB, ZNF821, RITA1, REXO4, STRADB, GMPS, ARHGEF37, HBM, SSR4, PRR5L, RPA4, FCRL6, MRPS33, BCL2L2-PABPN1, ZC3H10, SMKR1, DNMT1, SNRPD3, CCDC91, NCALD, DRG1, PEX1, EPB42, GRAMD1B, CHIT1, TLE5, MELTF, SV2A, PITHD1, MDH1, PITPNC1, BAG1, CAVIN1, GSPT1, PLEKHA7, YPEL3, FAM234B, KCND1, FRRS1, SPATS2, PRRC1, TBC1D31, RWDD2B, LRPPRC, TRPS1, COL6A3, DYRK3, SMOX, SPN, SLC4A1, EXOC7, TMPO, METTL25, COG2, TEC, CENPS, ZNF425, PKN2, AHSP, KPNA1, RHNO1, CAMK2N1, MIPEP, PLGRKT, MYBBP1A, ACLY, XK, PNPLA4, GIPC1, LIME1, MAML3, CDPF1, UFSP2, BAIAP2L1, CC2D2B, METTL17, BSPRY, SERINC2, CLPP, STRN3, TTC28, REEP6, ZNF880, PDCD11, DSC1, CMKLR1, RPUSD2, MATCAP1, RIOX2, DST, PPP3R1, COL7A1, TRIM35, FAM220A, EMC6, MROH7, GLOD4, LYAR, CYFIP2, ALDOC, JADE1, FNBP1, BBOF1, ETV6, SDHA, FASTKD4, CLEC4C, RCVRN, USB1, RADX, SSBP4, PRR13, MAN2B2, ODAD4, GOLPH3, ADAT2, RBPJ, TCF7L2, HSPA2, ITGB7, DOLK, DISC1, SMIM5, FURIN, RALGAPA2, HPF1, TBC1D2, PDE6D, STXBP5, THAP3, HSDL1, BPGM, SPTLC3, MPP2, ATP5MK, KIAA1958, ALKBH7, RTL6, COMMD6, IFNAR2, PKN3, RPS7, IPCEF1, KLRC4-KLRK1, MPIG6B, ITGB1, UIMC1, BOLA2B, USP5, ZNF585A, MYL12A, PEBP1, RANBP10, PLAGL1, STAU1, TBCCD1, GZMH, AURKAIP1, PUSL1, MACROH2A1, ABCC4, RPL30, GLE1, TRIP10, TFRC, THSD7A, RNF220, PTPRA, C2CD2, HSPBP1, COA1, TBX21, PTPN4, SLC52A2, PDCD2, PRLR, FAM174C, DSN1, DPH5, MOCS2, TCL1A, TAF6, CXXC1, SLC29A1, MTMR12, SCAMP1, PLCG2, IGF2BP2, SLC25A29, LGALS3, GLIS3, NR2C2AP, MRPL55, RNF207, TMEM86B, POLR2L, DRC9, TMEM43, MKRN1, EIF2B1, TCTN3, RPP40, NBEA, WIPI1, MCOLN1, TMEM178B, METTL5, CYB561D2, FLT3LG, CACYBP, BFSP1, C9orf72, EEF1G, DIS3L, SPTA1, AAGAB, ZSWIM4, TTYH3, IGFBP3, WDR46, SVIP, RAPSN, ATL3, SMARCC1, GAL3ST4, CEACAM19, IQCK, GOLGA5, NOP16, CRPPA, PHLDB1, LTBP2, PAXX, TBCB, MOB2, OXCT1, CIAO1, MRPL57, ADCY4, ATP11A, BTBD2, NHSL3, PTPRE, PTRH1, ZNF746, BNIP3L, PABPC1L, TMEM86A, NOP56, TTF2, ASIC3, RRP36, GOLGA7, PLEKHJ1, MARCHF3, C4A, YWHAQ, C1orf115, SLC25A20, METTL26, CARD11, ATP5MC1, PDCD2L, SFT2D3, SHISA5, RASGRP1, IFIT1B, CCIN, GATA1, SLC6A19, WDFY2, NCOA4, LTB, RPS14, IMP3, EFNA5, WDR36, SELENOH, HBQ1, CLCN6, EFCAB12, BCAP31, TRIR, TBC1D2B, DCAF6, MAPRE3, DALRD3, METAP1, SAMD12, PBX3, CAPN14, TWF2, ZEB2, VPS33A, TRANK1, IARS2, AKT1S1, NDUFC2, ADI1, TTC27, MARF1, MIER2, KCNE1, LMF2, DOCK3, PLA2G15, PLRG1, HLA-F, MRPL17, SLC39A8, RBL2, YPEL4, FAM219B, THEM4, TRA2B, IL5RA, DLL1, INTS8, RPS20, PCDHGB5, NOB1, DPCD, RCC1L, SLC4A5, LRRC47, BTN3A3, HIRIP3, ZNF117, SUPT16H, AMMECR1, EIF3E, LIF, EVI5, GRINA, PANK1, PDF, SRGAP2C, TAL1, TMEM248, ESYT2, GPA33, USP37, APMAP, KCNC3, HMOX2, SUMF2, KLHL28, CARNMT1, EDARADD, FANCF, USP6NL, GYPA, RRP9, TMEM209, H2AC25, EXOSC5, ASAP3, RASAL3, RRS1, CYB561, ATP6V0C, TANC2, ARV1, RSL1D1, ZNF516, NME3, THEMIS, C1orf174, ALPK3, NT5E, CASTOR2, ZBTB26, CDIP1, DCP1B, PRMT6, GZMA, NSMCE1, RXYLT1, DUSP28, NRGN, VPS26B, ADAMTS14, ANP32B, DCTPP1, HOMER3, TONSL, TRAF2, CD320, TLR2, EIF4EBP3, SUCLG2, DPM3, TIMM29, TP53I11, NDUFV1, MICU2, H2AC15, EPRS1, CLMN, CYB561D1, IMP4, HBD, C1QBP, SPAST, SELPLG, LIN9, FCF1, SMTN, NLRC3, PDCD5, CEP170, SLC36A1, RPS29, SNRPE, MIB1, PAFAH2, NUMB, BTBD6, HSPA8, FTSJ1, TRMT2B, SELENBP1, ZNF582, ACAT2, ZCCHC7, DSTN, PLPBP, POLRMT, GALNT5, C1orf116, PLPPR2, RPS28, TLE4, IQGAP3, TMED6, RTL5, PDZD11, RDH10, LAX1, TMCO4, SRGAP2, ADSS2, ABCG2, DAG1, INO80E, PYURF, NUDT16L1, RAPH1, NFIA, TTC22, TMEM63B, BKGD, USP19, MLST8, LIN54, MUS81, ABHD14B, CCT4, CORO1A, ARHGAP8, MRPL19, NDUFA7, GP1BA, WASHC3, SPOUT1, TRMT5, TMOD1, SRGAP2B, ARHGEF12, B3GAT3, RREB1, ITGA4, DYNC1LI2, SLC6A9, MDN1, CD7, SIRT5, ALG3, ACHE, SELENON, ARMCX3, RNF157, PARG, ZNF583, RPL14, RAB44, CRIP1, MRPL43, RPL32, COX7A2, PLCD1, NHEJ1, RNF10, FANCD2, LENG1, SYNJ1, PRDM11, PTGDR2, CTSW, NDUFB1, AXIN1, UBB, MTMR10, SPCS1, ASCC2, RIPOR1, PTPRS, TARBP2, ITGAL, DCHS1, ELP5, ACTR8, PSMB10, MRPS27, EIF3K, SKIL, NDUFS8, KLHDC3, AIMP2, TRMT112, POMGNT1, KCNH2, ESYT1, BOP1, NDUFB8, ZNF438, LARS1, RAB37, MICOS13, GANAB, KBTBD6, BEGAIN, BMI1, NAIF1, ERFE, CRLS1, CSF3R, LRRK1, HERPUD2, ATP6V1E2, DLAT, SRSF4, UQCC4, APC, NDST1, RMND1, RBL1, PPFIA4, MRPL41, DONSON, MTA2, PLEKHH2, NOL6, MRPS12, EXOSC6, APEX1, RCOR1, SMIM24, HCST, ALDH9A1, VPS51, PWWP2A, DHRS7, USP35, GNRH1, CDK18, RILP, GPS1, MRPS34, COL11A2, SLC6A8, BAZ2B, HECTD2, SPEG, FBXW5, ACTR3, KCNT1, ITPA, MRPL11, BOLA1, DPF2, MAP2K3, RAB11FIP1, ALG5, HERC6, GSTK1, AKTIP, EIF2AK1, FSIP2, SBF1, SLC16A5, KSR1, SMG7, FRMD8, RAB29, TGFBR3, PDCL3, ERI3, AATF, POLE3, ANKRD31, IPO4, ADRB2, NUDCD1, PRRT2, IMPDH2, NOD2, SAMTOR, THOC6, EBNA1BP2, CDK2AP2, MRPL4, MZT1, PINK1, MKRN2, CD2, CFAP298, IRF2BP1, TMCC2, CUX1, TEX264, SPTB, CPNE8, PRRT4, MPO, PLD6, BCORL1, GIPC3, CCL5, TRUB1, P2RY2, NUDT4, REST, USP12, ACD, DENR, HECTD4, RPS4X, SARNP, DNM1, BAZ1B, HEATR5B, VSIG1, DYNLRB1, RPL3, PIP5K1B, RUMY1, HRH4, AGA, ANAPC16, NECAP2, SIT1, MRPL58, STYX, CA13, RPS19, NOP14, ZC3H14, GOLGA6L4, EXOC2, NCR3LG1, RASSF1, LBH, SLC25A37, KLHL5, AMIGO1, IKZF1, REEP4, MFSD2B, TYW2, NCOA2, KDM7A, PRMT1, CA8, SOX6, MAOA, SLFN14, ANXA3, BNIP3, CYB5R3, ZNF737, CD48, MTMR3, CST7, ZFP92, PIM1, SSNA1, NDUFA12, PPARGC1B, PIP4K2C, SNX12, BMF, SSRP1, PPP1R13L, KHDC1, DEAF1, TRPV4, DNAJA4, IFT38, ITGA1, PCID2, SWT1, CD8B, SCAP, EMC1, ST6GALNAC4, PLEKHG2, ZNHIT2, SLC66A2, DLG4, SEC31B, ALG1, WRAP53, CDNF, TOP2B, DNAJC16, XYLT2, RPL6, RPS5, TIPRL, PPP1CA, POLH, CFAP97, LZTS3, ATP7A, PNP, ADGRG1, HINT1, TGM2, SLC38A12, CECR2, MARCHF8, CEP76, OXCT2, GPR35, IFITM1, GPAA1, NPRL3, TECR, COX20, ELP3, CNOT7, PARP1, PEX16, ACOT11, ZNF446, POLR2G, LBHD1, BRMS1, FKBP8, FLACC1, FNDC11, TOP1, NOL3, GYPB, RBM4B, EIF3F, ZNF837, CENPB, FNTA, NSA2, CBFB, DNAJC9, SOX12, CCR3, EEF1A2, ZNF211, ST6GALNAC1, WWC3, FBXL14, CARM1, C12orf57, YBX3, BCL7C, ZBTB32, SLBP, LAS1L, RUVBL1, SRPRB, API5, ERCC6L2, ZNF626, FKBP14, FTSJ3, PRPF6, UBR2, POLR2B, RBBP5, TENT5C, ZNF831, FCMR, GTF2E2, MTHFR, CHRNB1, OGFOD2, ARLN, CA1, RNASEH2C, CCDC9B, PHEX, KLLN, TRIM10, WNK1, URB2, SIK3, LGALS12, TYSND1, CCDC107, WNT10B, PRKACA, THAP4, TBC1D30, FIP1L1, USO1, BCL6, MCUB, RPL34, NIF3L1, RAD54B, FHDC1, TET3, HARS1, TMEM255B, NOSIP, GLUL, CSTF2T, MDM4, IRGQ, CDAN1, HAUS5, SCML1, CELSR3, DIMT1, EPHA2, NCR3, MRPL45, TNFAIP2, KIF22, MARS2, HYPK, PPP1R7, RIOX1, FAM184A, NAA20, WDR17, GALNS, KIF5A, C2orf76, ATP8B4, YIPF1, MRM1, ORC3, BCL2L2, NUP160, PRF1, HMGN1, UGP2, VMP1, TAOK2, FLYWCH2, PLEKHA6, CMPK1, SNRPD2, CLDN12, ARHGAP32, TMEM87A, QSER1, FCER2, SSR2, PSME4, FKBP1B, HAGH, CFAP36, ABRACL, CSTF1, GCDH, CMTM4, TLE2, F12, CDK2, GPN1, METTL2A, LIPE, PYCR3, NBPF10, FAH, PSMD13, H1-0, MICAL2, LSM7, SLC25A14, C11orf68, ADD2, SUN2, TMOD3, POC1B, DNAJC19, TSPAN5, CISD2, MYORG, DNAJC6, SLC16A3, TMEM134, UQCC5, YOD1, PRADC1, PIGW, SLAIN1, SERPINF1, AGFG1, ANKRD34A, SESTD1, DUT, RPS6KA1, PQBP1, CORO6, MRPL34, IQSEC2, KRTCAP2, EEF1D, VDAC3, SLC24A4, PEX10, NELFCD, OGFOD1, PRIMPOL, PRPS1, SLC9B2, PGAM5, KIAA2013, AACS, TRAPPC6A, ACOT7, SIAH2, TESC, ASAP1, TARS3, PDPK1, VCF1, NAXE, RESF1, DNAJB4, METTL22, PCDHGB7, PSIP1, RGS6, B4GAT1, LAGE3, ITPRIPL1, TOMM22, TIMD4, AP2A1, SPIN2B, PPID, ORM1, SAMM50, PEAK1, AMOTL1, POLR3GL, SLC10A3, PPP1R2, FXYD2, SNX29, RPS6KL1, GLRX3, MPHOSPH8, SP4, NSUN3, TRPV2, ARL6IP5, TPM2, NKG7, PLEK2, JMJD8, HS3ST3B1, GUCD1, TMEM101, PEAR1, EEF1B2, NUDCD2, MRPL24, MSH6, ROMO1, HIBADH, LY9, CR1L, NLE1, MRPS30, CDC123, TBC1D22B, JAZF1, PPP4R4, RANBP1, ZFP69, CAMLG, TTC39C, ZNF697, SPRING1, ICAM3, MED13L, TANGO2, UBR7, COX6C, DAXX, TSFM, NOLC1, CASP8AP2, MIMS2, LMLN, MRPS26, NCOR2, OR2W3, KTI12, CDH24, SLC1A5, POLR2C, PHOSPHO1, DOK3, ZNF592, UBE2H, HNRNPA2B1, TCEAL9, BIN2, UBTF, SPRY3, DOCK5, AXIN2, DPM2, RAPGEF2, TBL1X, SBNO1, GIPR, GIMAP2, RNF24, CTSF, VAV2, EPB41, EIF2S1, P2RX1, ELF3, MAD1L1, FASTK, S1PR3, MMP28, ABHD15, RFC5, SMC2, MGAT4B, NDUFB11, ZNF792, LOXHD1, FHL2, SAMD3, RHCE, TSLIG3C, GCLC, ETS1, PLAGL2, CENPT, PRKACB, CTIF, TRIM8, PLXNA2, AGMAT, SAE1, DAGLB, FAABTP, POC1A, RAP1GAP, ABCC6, SCAMP3, PCYOX1, SGF29, BBS2, MCAM, GTF3C5, ACER3, TAF1B, ZNF552, C15orf62, TMEM140, ARHGEF25, DENND3, LINS1, TLN2, COQ10A, TMEM204, MKS1, PTGER3, CTR9, CERT1, PDZK1IP1, LIMK2, USP54, MXI1, MRPL30, NIPAL3, NUBP2, ADCK2, SNRPD1, CCT7, SERPINE2, FLAD1, TMEM203, ARL6IP6, ENOPH1, ARHGAP23, TRAK2, MRPL54, NDUFB2, HAUS7, DDX18, RSBN1L, MACC1, SLC9A5, PLEKHF1, UPF3A, NKD1, SETDB2, ENTPD5, ATP5PO, SIGLEC16, R3HDM4, USP15, RNF11, HSPD1, RBM38, GSKIP, MBOAT2, FAU, PTGFRN, CRLF3, IPO7, FBXO7, UTP14A, PLAAT4, TRAPPC2L, HBG1, ITLN1, LYPD2, ZNF75D, RECQL, EBPL, TASOR, LIG1, MAGT1, NLRP7, NSUN4, FNIP1, PCSK1N, HAPLN3, PTRHD1, VILL, RSAD1, ARHGEF18, KAT2B, TMEM87B, PTPRF, HOXA1, ATP7B, ATN1, ATXN3, PGAP1, NSDHL, GLRX5, PDS5A, COL9A2, RBM10, ZRANB1, KCNQ5, BMS1, UAP1L1, TRIM4, FBL, ITGA6, TMEM14A, YIPF6, FBXO5, CCNG1, CDC34, NOC2L, PPP2R1A, SHISA4, MAP4K5, PHAF1, NOP53, ZMYND11, ANK1, CEBPZOS, DMTN, ZBTB49, MYO1C, RIMS3, NOG, ALAS2, TSHZ1, ZSWIM6, RAD23A, CLTCL1, CDC25B, MEI1, CCT3, FKBP3, HMGN4, CA5B, LETM1, TESK1, INPPL1, NUP205, ANKZF1, CLIC2, SMARCAD1, INTS15, MICALL2, RANGRF, PPFIBP1, RIOK3, LRRC14, TMEM191C, DOCK11, NABP1, SLAIN2, RPS6, GTF2H3, SRGAP1, RELT, NUDC, TET2, UTP18, MYL4, HACL1, ANKRD13B, ZFP36L1, RPL13, XKR6, NELFB, RIN3, CLEC1B, PROX2, IGFLR1, S1PR5, RXRA, SLC16A14, CD3G, NCAPD3, RPL41, GCNT2, UQCC3, HACD3, VENTX, AP4E1, ARHGEF3, BSG, DIAPH2, TNXB, PIAS4, CHCHD3, DAP, BRD8, TRPM6, AGL, OSTF1, SLC46A3, PAF1, SNPH, EBP, GRSF1, TLE3, GALM, SNU13, ING2, ALDH18A1, SEPHS1, FBXO41, SYTL1, RPIA, KLF1, DDX50, ZAP70, UBE2L3, MSH2, EPOR, MCRIP1, RNF214, BTBD19, HBA2, USP20, ZBTB38, XRCC5, LDHB, RBBP9, DNASE1L3, CLN8, GPATCH11, CUEDC1, CMIP, SLC1A7, FAM91A1, CLDN7, SLC25A39, EXOSC1, GNA12, RNF182, PEX14, PVRIG, HBA1, PHKA1, RUSC2, P2RY14, FAXDC2, ZMYM2, S1PR4, POGLUT1, DNAJB2, RHAG, TBC1D20, TP53RK, TNS1, UBXN6, SAP30L, HPS1, TDP2, PGS1, TNS2, SLC67A2, TRAPPC8, PDCD7, SF3B3, RAC2, DCUN1D1, MTOR, DDX1, GMCL1, RPA2, AHSA1, MBNL3, FDXACB1, HPS6, TSEN54, PEX3, WDR54, SLC12A3, EIPR1, APRT, PDE1B, STX1B, RIPOR2, ZCWPW1, SELENOW, CCDC34, FGFBP2, SSB, RBMS2, FNDC3B, HBG2, ICAM5, UBE2O, RPUSD1, NFIX, NFE2, CNN2, C19orf53, MED11, CNOT11, COG8, JMJD4, DNAI4, UNG, PELP1, ATMIN, ZNF324B, SLC17A9, TIGD5, SLC4A4, IFITM10, PSMD9, ACTL6A, MYO15A, MACROH2A2, ADPGK, TAB3, QTGAL, MORC2, EPN1, DGKQ, TPCN2, RSBN1, SLC26A11, ZNHIT3, TMEM222, MAGED1, EIF3G, TRAK1, SUCLG1, PRPF40B, CAPS2, F8A1, PFKM, SLC12A6, SHFL, TUFM, TMEM18, UBASH3A, SIAH1, ARMC10, ZNF346, GTF2H1, CD27, ALKBH3, SEMA3A, PPIH, RNF167, TMEM129, ZNF599, COX14, ZNF568, UFC1, EZH2, RPS3A, C6orf163, ZNF169, WDR5, ZMAT5, PEX5, CMBL, BUB3, TFE3, NPAT, HAX1, CTSG, TMEM35B, GBGT1, ACTR1B, STIP1, EVA1C, TMEM109, PGM2L1, CDK20, LSM2, AGFG2, RPN2, ASPH, VRK3, IL15, TNFAIP1, HIKESHI, SLC25A44, CHTF18, HSPE1, GTF2H5, UBE2E2, HSPBAP1, BANF1, PEX19, SRGAP3, DLEC1, ARHGAP30, TMEM50A, BORCS5, MRC2, MRPS31, ALPK1, REX1BD, RPS21, FDPS, PRAM1, KLRK1, DCAF12, CPEB4, RRP1B, RABL2B, NFATC3, ATP6V0E2, TLCD4, RPL22, RAB2B, HOMER1, ID3, BTN2A2, DOK2, HENMT1, POFUT4, MPI, DENND4A, FLNA, AKAP12, UBAP1, SAYSD1, STAT5B, ESPN, FGD6, SLC19A1, HP1BP3, TSTD1, TRIM65, ANKRD54, USE1, DGCR6L, ZNF683, VPS72, ATP6V0E1, CD6, GTF3C6, HDX, PPHLN1, HDAC1, GSE1, SMARCD3, PBDC1, THUMPD1, PWP1, MED12L, THAP7, CHMP4A, CPA3, EXTL2, ILDR2, SLC23A2, PBXIP1, SYNGR3, ARMC6, ZFHX2, HDDC2, SDAD1, WDR1, DAP3, AKR7A2, DNAAF5, NFYA, PCBD1, ANXA6, FZD5, PPM1N, GAS2L3, USP1, DNMBP, ALDH7A1, RPS6KB2, TMEM254, CLC, GOT2, CLEC1A, STRC, ZNF71, LRMDA, AARSD1, SYNE2, TANK, WASF2, UNC119B, TRO, DEMA1, KLC3, TPM1, TTC9, SPI1, DMKN, GRB10, ZNF665, VMA21, PTCD3, NXT2, CD5, PIGK, USP28, AKAP6, ADAMTS13, TPR, RACGAP1, PPT2, PCYT2, TMX1, SKA2, ARL2BP, NMNAT3, KEL, ANKRD6, MATK, SCN1B, IFT54, UXT, RUFY3, NIPSNAP1, ACADSB, IL12RB1, CDKN2AIP, SSTR3, DRC10, ERV3-1, PODXL2, CLBA1, UNC13B, SRFBP1, RGMB, KREMEN1, ZFYVE1, AP1M1, SLC66A3, ANKDD1A, DENND1A, R3HCC1, SOCS2, NLRP3, CD3D, CCDC167, FSD1, MPZ, MMS19, CCDC32, WDR26, TMEM267, PPM1A, TOMM40L, ZNF7, HIF1A, TMED10, GPR146, ZBED6, DNLZ, MFSD6L, TINCR, PSMC5, EFCAB14, IFI27L1, HORMAD1, TRIM38, NDUFB6, FAM221A, RUNDC3A, TSR3, SUV39H1, EPHX2, BCL2L15, NCK1, STON1, KCNQ1, NBPF20, WNT7A, DCXR, JARID2, DNMT3B, GPCPD1, PNKD, HBB, CNTLN, SLC49A4, SPON1, RCOR3, RBBP4, SNX6, MTURN, CCL4, DPH2, ITIH4, TSPAN13, RBBP7, NMT2, CLEC12B, HSPA1L, PDLIM7, PIH1D1, GPSM1, POLL, SP2, SLX9, SF3A3, TNFRSF9, CNOT1, HEBP1, NSUN5, RPL7A, ANAPC1, TOB2, ADH5, FGFR2, HEMGN, PARVG, EFL1, HTATSF1, PIAS3, DPP3, ERC1, SPRED3, SET, TRIM3, UBE2B, MPP1, COL27A1, DRAP1, FAT1, USP32, MYO1D, GLG1, SLC9A3, CCT2, USP49, DTNA, ACTR6, DEXI, GADD45GIP1, CPTP, ATRAID, SNRNP40, APOBEC3G, OCRL, UBL3, C11orf98, SOX13, FOXO4, MEA1, PUF60, BIN1, FARP2, MAST4, FAM76A, DNAJC1, SERGEF, SNRPB, CD52, NCKAP5L, THAP1, GZMM, C19orf12, STARD7, SNRPN, ARIH2, DIXDC1, SPSB2, SAXO4, PSD, TMEM163, PDXK, MCRS1, PPP3CC, ACTN4, FOXO3, CNOT10, PPFIA3, ZFAND3, NUDT9, ZNF91, PSMC4, THYN1, CDK4, BCO2, KANK2, DFFA, AQP3, TOX2, SCRN2, BRD4, CUL4B, NDUFAF4, TNNT3, JADE2, ARSK, RER1, MAGIX, KATNB1, SLC45A3, CUL1, CKS1B, TOMM7, ZBTB47, HRH2, OSBP2, CAB39L, SLC27A1, NT5C, MBLAC2, LCP2, PMS2, GABPB2, AGAP2, NECTIN2, MEAF6, CA2, FAM131B, L1CAM, VRK1, BRSK1, SGSH, XTBD1, STMP1, NSMCE4A, NRDE2, JAK1, TFDP1, MAGI3, LGALS3BP, LRRFIP2, UGCG, DOC2B, APEH, GSDMD, KIAA1143, ZNF70, RNF20, GSS, PRKDC, RAPGEF3, NATD1, LIPT2, ORAI1, TLCD4-RWDD3, ST6GAL1, SACS, GCAT, PRMT2, NRXN3, ATF7, URI1, SBF2, BCL2L1, LLGL1, GPATCH1, TRMT1, ADAMTS6, HSD17B8, SPECC1, RPS2, LIMA1, MYCT1, SLC11A2, BRWD3, IARS1, AZU1, CACNB3, MBD5, TUBB2A, ANKLE1, UBA7, RCAN3, RNF123, NPRL2, C12orf75, PLCB1, TBC1D7, PITRM1, KLHDC8B, FAM151B, STRADA, NAALADL1, SRC, ITGB1BP1, POLD2, RILPL1, MTO1, DGKG, SGCE, GMPR, BBLN, KIFBP, NUAK1, DBP, PLXNB1, SLFN5, ATP8B2, ULK1, CNPY2, HDGF, SH3YL1, GARNL3, SETD3, MGAT4A, ANKRD9, PRSS23, VWCE, AIFM1, MCMBP, GUK1, PPP2R5A, COG4, TPST2, SUMO4, CEP250, ISYNA1, WDR83, ATOSB, CMTM8, FNIP2, TRUB2, TCP11L2, TRIM17, RPL35, FXYD7, ABT1, CAMKK1, ZFAND2B, ZKSCAN1, PNMA1, CTNNAL1, FAM3A, C9orf40, HDC, DTD2, STK4, KCNMB1, F2R, AIG1, SMIM10L1, HSF4, GEMIN4, TMEM179B, SPTAN1, RNF113A, APOBEC3C, SIGIRR, PTGDS, CFAP184, CYSTM1, MAMLD1, ELP1, HMBS, TOMM5, THAP11, LPP, RINL, BATF, IKZF4, BLOC1S4, SRRD, AIP, DDRGK1, PPCS, TGFA, SLC44A2, SLC30A5, CITED2, IPO5, PAFAH1B3, KCNC4, MAF, SLC2A4RG, CTNND1, RTN4R, SNCA, RPS27L, LRRC75A, CCDC136, YJEFN3, DVL2, KIAA0586, UBA2, CD247, CCDC88A, FGFBP3, NDUFAB1, DCTD, MIEF2, NT5DC1, CLEC7A, TXNL4A, DDX23, IL33R, CNTNAP1, MAGEE1, GYPC, WRNIP1, BAHD1, MARK3, RETREG3, STIMATE, THOP1, ZNF48, ZBTB3, RPL27, PLSCR3, TMBIM6, ANKRD16, ENTR1, EDC4, NAP1L3, KYAT3, DRC2, STXBP1, C1R, ADAMTS4, SKIC3, IL2RG, FANCI, CPSF2, LY6G5B, CYP20A1, EDF1, CCNQ, C5orf63, SPSB3, FOXP4, TIMM50, PTK2B, ACY1, WNT2B, MRPL49, NDC1, TBC1D10C, CTCF, TRIM58, P2RX4, VGLL4, C15orf61, SEC14L1, NMRAL1, PHLPP1, NEDD4L, SIPA1L1, PLPP5, PCBP2, TMX2, RAB3IL1, EIF1AY, GNMT, EIF1B, DPH7, ACAP1, RAD51C, BRF2, PFN1, DDX46, SRBD1, ADSS1, CDC26, SNAPC5, SMIM1, DMXL2, COA6, STIL, MYH10, MCM3, RPL39, PEG10, ARG1, CHKA, SLC22A4, PIBF1, PPM1G, PHF21A, GLB1L2, SLC35D4, LONRF3, GNPAT, LBR, RASSF7, ATOX1, TMCO1, MED28, NTRK1, RPSA, MVK, CEP295NL, KLHL36, ST3GAL5, ARHGAP26, TBC1D8, VPS37C, NUMA1, ZNF385A, SLC16A11, STX8, PDHB, GPSM3, RBM47, PRORP, ZNF74, FER, CORO7-PAM16, STUB1, NDUFB7, HMGN2, VMA22, ATE1, ATPAF2, PBRM1, TDP1, LEO1, PIP4K2B, CHPT1, PARP16, MAP2, HRAS, HTRA2, SMAD6, RPL4, DOCK6, PRPF31, THEM6, MGA, PDE8A, SPON2, YEATS4, DDT, HKDC1, LLGL2, ITSN1, RDH11, MAFG, ZNF513, OMA1, EGLN1, ELP6, EID2, FRMD4A, ACVR1B, ATM

Column: mmc3.xlsx-Table_S11-Unnamed_11
Genes (699): HEXIM1, BACH2, IER2, THNSL1, KIAA0232, ZNF668, HADH, TAF1A, FLNA, HIPK1, STK17A, ZCCHC4, FCER1A, UBXN2B, ZNF10, PTK2, MTERF1, PLIN2, BRCA2, KIF27, FBLN2, DMTN, CCNG2, AP1S3, ACER2, SMC2, SMN1, LOC124906010, ITPRIP, C5orf34, ELOVL7, SH3GL1, KIF11, MMD, PF4V1, SPRY1, XKR8, MLH3, ITGB3, PKHD1L1, PARPBP, TADA1, IQCE, CCNB1, ZNF701, ZBTB5, ZFP30, MTCP1, PLK4, ZNF749, MIEF2, FAM156B, FNBP1L, N4BP3, LONRF1, IL17RA, LIN9, TOP6BL, DHFR2, HYCC1, FAM111B, BCAR3, POLR1C, ELL3, DNM3, MTCL1, ZNF441, NINJ1, SNX25, TMEM42, RHBDD1, PTPRK, PREX1, CLCN4, PF4, NHLRC4, ZNF391, SYPL1, NUP88, ZNF736, C17orf75, JAM3, ZNF132, AKIRIN2, ABCC4, BEND2, USPL1, SPX, METTL8, ARHGEF11, ABHD2, MAPDA, SH3BGRL2, SPRED2, DUSP28, MLLT1, C5orf24, SLC12A2, CABP4, SHFL, CPNE5, MAP1S, ZNF525, ALOX15B, OR2A7, ZNF571, CDCA8, TENT5C, HSPBP1, ARL8A, P2RX5, IKZF2, FANCI, TIMELESS, CTDSP1, ZNF14, IL23A, PER3, BET1, CCR6, MVK, TMED8, GPR155, DLEU7, TRIM23, ZNF260, TRA2B, NOC3L, IPO11, UPP1, GIT1, ORC5, ZNF503, INPP4A, P2RY10, ZNF41, ZNF443, MACC1, TMEM184B, ZNF175, FXR2, FLT1, C7orf25, CFAP418, TXNDC17, MROH8, COCH, ZNF418, P2RY14, MMP11, GP1BA, YARS2, RCBTB2, CXCR6, CD24, ZNF594, SLC35E4, IGF2BP3, ALOX12, MYO1B, PHTF2, JMJD6, FUT8, ZNF567, DAPK3, RCL1, KIF1C, PARP2, ZNF33B, ITGA5, DNAJC5, TUBB1, EXTL3, LRFN1, ZNF229, EIF2B3, BTBD19, SLC9A7, MEX3C, ZNF280B, PCSK6, GPR18, RBM45, XK, DDIT4, ZNF275, ZNF879, BTLA, GINS1, DBNDD2, GATA2, CDK14, ITGA2B, PCYT1B, KIF18A, GNB2, MSL1, PCDH9, MFN1, CPD, CAVIN2, PHAF1, HIC1, MBNL3, CHAMP1, ZNF614, NUP35, PLOD3, NME7, AVPR1A, MSRB2, MAP3K3, TCF4, NT5C3A, ZBTB26, ZNF442, ZBTB7B, PTGER2, CEBPE, RCE1, QRSL1, TLE4, H3C1, IRF4, SMC6, CDH26, ATG4C, COQ6, HLA-DOA, CCSER1, MON1A, MAP3K11, TRIM58, YIPF4, ZNF57, TIMM21, RNF40, SLC3A2, MMRN1, IL7, PLEC, RNF149, CLPB, IFT74, SPIB, MITD1, H6PD, WDR5B, ZNF763, RASGRP3, SLC18A2, TPD52, ZNF285, THAP6, ZNF302, SPNS1, RAD51, PGPEP1, MARCHF3, CBR3, ANKRD33B, ABCB6, SAXO6, PNPLA2, SC5D, SMIM8, GNG11, SHKBP1, METTL1, GNPTAB, AGPAT5, SFXN3, DIPK1B, MRM1, TSPAN33, WDR19, EPB41L2, CDCA7L, ARHGDIA, STRBP, GRAMD1B, GORAB, PXN, HOMER2, TMEM68, PHC2, TMEM156, LAIR2, ABLIM3, DIPK1A, CD72, IL9R, AP5B1, RUSC1, HSPA12A, SLC2A5, FRAT1, CDK16, ARHGAP30, MTURN, PARD3, GALC, SLC9B2, SERPINB9, ZNF671, STAP1, CTTN, VSIR, ITGA10, UPF2, JAML, AKAP13, MED18, CSRNP1, NUBPL, TAF4B, ANP32B, SNTB1, TSC22D4, ENAH, RAD1, SIAE, ZNF546, TTC8, PDE5A, FBXL19, TBL1X, MRS2, AFF3, ADCY7, TNFSF12, FHIP1B, CEP112, SNX27, KLF6, ZNF626, TUT1, TSC22D1, HTR7, CTRL, NR1H2, GGT1, PKIG, CYP2U1, SLC30A4, RGS6, LNX2, ZNF12, H3-7, C2CD2L, ZNF397, GPR146, PKN1, CITED2, TEFM, TNIP1, MCOLN1, VEPH1, ADAT3, TPRN, SUSD6, ZNF492, SPA17, PARM1, CADM1, SEL1L3, DHTKD1, TGFBRAP1, CPQ, POLH, CEACAM1, PPBP, ZNF439, MPL, AFAP1L2, NCALD, CKAP4, LCN10, PALM2AKAP2, KLF16, CCDC106, IRS2, PDLIM1, LIAS, ANXA2R, SSH3, PALS1, ZNF772, PLOD2, ABR, CCDC62, MPIG6B, PROS1, TPM1, TGDS, ZFP92, RIN3, CCDC191, ZNF726, EFCAB7, CXCR5, KCNQ1, ZBED11, ORC6, INKA1, C1orf216, ZNF613, FAABTP, TUBGCP5, FADS3, ZNF711, MAP2, WASF3, C12orf76, TMEM267, LAMP5, DYNC2I2, TMA16, ADAM19, CHAC2, GZF1, PCSK5, EIF1, PSD3, ATP23, PRKAR2B, BIN2, ZFP82, FAXDC2, CD79B, ADGRB2, MRC1, SGO1, ZNF738, EHD4, ZNF606, LRPAP1, LRP2BP, KCNIP2, LASP1, MBOAT7, CDC14B, DNAJB12, MMP25, SHISAL2A, PDIA5, CEP44, SLC4A2, FAM53C, TRIM13, IMPDH1, DBNDD1, CFAP161, ZNF77, THRA, KL, MAPK7, MAP7D1, ZNF765, TRAF5, RNF31, KBTBD3, SNX29, SAV1, ZNF551, CIDEB, C1orf56, ESAM, TSEN2, AGFG1, SUFU, GPR27, MYADM, ADAMTS10, POC1B-GALNT4, PFKFB2, C11orf71, RGPD2, SLX4IP, C1RL, MARK2, CCDC125, PIK3C2B, MTX1, DENND5B, SPTB, INPPL1, TFPI, EGF, SCN3A, ODC1, PAWR, DYNLT4, PATL1, RFC4, ALOX5AP, C8orf44-SGK3, ZNF555, CD1C, KTI12, C15orf61, RILPL2, HSPA5, NCLN, SLC2A11, TSPAN3, NOTCH1, UBE2S, ESM1, GPRIN1, EIF5, NAGS, PEX11A, DHRS7, ZNF471, E2F5, NUF2, BBS12, TRAF4, KLF13, ANKRD46, GET1, CCDC50, JOSD2, SMIM5, HSF5, CENPE, NBEAL2, TEX9, TFE3, LMLN, CCDC15, XKRX, PER1, LRRC23, LYPLAL1, LOC112694756, FUT4, LTB4R, RAB40C, BCL7A, JUND, CBY1, SMIM13, WDR75, DNAJC6, GRAP2, AHDC1, TIGD6, RAB30, ARL5B, BEND5, PDE7B, ZDHHC23, SMAD7, AGPAT3, EIF2S3B, MSANTD2, NCBP2AS2, BLM, CAPN5, PLXNB1, MTMR3, SLC38A10, AGAP3, MAP3K7CL, ZNF226, RFC3, OGFR, CHAF1A, SRFBP1, TOM1, SYTL4, TLR10, L1TD1, OS9, BMP6, TKFC, RCCD1, PER2, STRIP2, RAD51AP1, ZNF814, ALDH5A1, HLTF, ZNF7, SLC38A11, EFCAB13, MAFF, RABGGTA, ZNF17, PDSS1, DYNLT2, NIPSNAP3B, ORC1, NPIPA3, BBOF1, ZNF501, H3-3B, PMEPA1, ZNF708, GATAD2A, IGF2R, LRWD1, SLC35B1, FOXO4, MEGF9, KBTBD8, KANK3, ITGB2, MED12L, BBS10, CCDC34, TSPAN14, SACK1H, ZSCAN5A, SPARC, ID3, NARS2, ZNF530, CLU, TSPAN13, PPM1M, PEG10, ENDOD1, CRPPA, PODXL, SLC45A3, PTP4A1, ZNF135, SEPTIN5, CRELD2, PPP1R15B, DENND10, AKT1, GRIP1, BIRC3, REEP4, ZNF80, PYCR3, HPSE, DNAJC25-GNG10, ZNF232, ZC3HC1, PLA2G12A, MIPEP, CCDC32, KIAA0319L, MTBP, ARHGEF4, POU2AF1, HLA-DQA1, FAM216A, OTULINL, ITGA2, ATP8B3, TNFAIP3, GRK2, FKBP2, CLN3, TMEM150A, MMP24OS, GRHL1, ZC3H12B, ZNF547, HMMR, MIS12, SOCS4, DTX3, CD200, SLC68A1, TREML1, COBLL1, SGCE, UBC, ADCY4, BEND4, SEC22A, TONSL, ZFP3, SCAMP4, ANO8, MYL9, PBX4, SMG5, SPATC1L, NIT2, GORASP1, CENPU, NEIL2, MELK, RHEBL1, RTL8A, MZB1, TRIM8, ZNF239, NTAQ1, RPS6KA4, CR2

Column: mmc3.xlsx-Table_S11-Unnamed_12
Genes (700): H3-3B, ZNF7, MAPK7, ZNF275, POLR1C, ZNF229, WDR19, ZNF606, GRHL1, MITD1, ABCC4, MAP7D1, FUT4, ZBED11, TIGD6, SH3BGRL2, TGFBRAP1, PEX11A, LONRF1, BBS10, CR2, C1orf56, SGCE, REEP4, FAM111B, PLOD3, P2RY14, ZNF765, NR1H2, POC1B-GALNT4, QRSL1, TKFC, POU2AF1, KLF16, ZC3HC1, DYNC2I2, GNB2, NUF2, BBS12, TMEM184B, ZNF708, MYL9, PSD3, CKAP4, ADAMTS10, DBNDD2, ZNF302, CXCR5, AKT1, TRAF5, CYP2U1, ADCY4, TMEM150A, JMJD6, PIK3C2B, SMAD7, FAM216A, IL17RA, FRAT1, CPNE5, FCER1A, PLK4, NCALD, OR2A7, ANO8, ARHGEF4, DYNLT4, SPATC1L, SMN1, ORC6, CLPB, HMMR, C8orf44-SGK3, PDE7B, BIRC3, TPM1, STAP1, NTAQ1, IGF2R, CEP112, AKIRIN2, ZFP92, EIF2B3, MPL, DIPK1A, DNAJC25-GNG10, ARHGDIA, TEFM, RCBTB2, RCL1, MFN1, TUBGCP5, CHAC2, CDH26, ZNF397, CHAMP1, INPP4A, FANCI, CAVIN2, SLC2A5, IPO11, C17orf75, CIDEB, TIMELESS, MAP3K3, POLH, ZSCAN5A, LASP1, KIF18A, SCN3A, TRIM23, AGPAT3, CLN3, XK, STK17A, CCNB1, TFPI, TAF4B, ZNF567, NBEAL2, MAFF, MRS2, C12orf76, MYADM, EPB41L2, SEL1L3, CENPU, ANKRD46, AHDC1, P2RX5, TFE3, DTX3, HSPA5, ARL5B, ZNF471, BTLA, SNX29, GNG11, TADA1, TMEM267, CCR6, PDLIM1, ID3, NAGS, SMIM13, SUSD6, CCDC62, THNSL1, PCYT1B, RTL8A, MMP11, MED12L, COBLL1, DHFR2, MMP25, ATP23, RCE1, DENND10, SSH3, MRM1, KCNIP2, TRIM58, JUND, WASF3, IQCE, WDR5B, RNF40, PARM1, AGPAT5, ZNF738, SEPTIN5, INKA1, ENAH, SFXN3, ABCB6, PF4V1, ZNF551, CHAF1A, ANP32B, C5orf34, IER2, KIF11, SH3GL1, RHEBL1, ZNF10, TSPAN13, KLF6, SLC18A2, MTURN, SLC30A4, SMG5, PKHD1L1, CTRL, SPRED2, IMPDH1, ALOX15B, GRAMD1B, HOMER2, NINJ1, CCDC106, RGS6, KLF13, H3C1, MEGF9, FKBP2, TUT1, PLOD2, SPARC, HTR7, C1RL, TOP6BL, XKR8, XKRX, MIS12, BCAR3, PBX4, PMEPA1, CEACAM1, MED18, ODC1, TOM1, SIAE, TRIM13, ZNF260, CRELD2, C15orf61, LRP2BP, MTCP1, ABHD2, COCH, BMP6, AGAP3, TSPAN33, GP1BA, RAD51AP1, JAML, SLC3A2, LRRC23, ZNF33B, PCSK5, KIF27, DNAJB12, BLM, MMRN1, SYPL1, METTL8, LNX2, MON1A, SNTB1, PROS1, RASGRP3, TXNDC17, FOXO4, DDIT4, SHKBP1, CCDC125, LIAS, MMD, CTTN, TMED8, ZNF711, CTDSP1, GORASP1, MSANTD2, CDCA7L, CLU, COQ6, NIT2, TLR10, CD1C, UPP1, MEX3C, ZBTB26, HYCC1, SMC6, ALOX5AP, MTERF1, P2RY10, FAXDC2, PLIN2, MPIG6B, DNAJC6, FADS3, SMIM5, IL23A, BET1, GZF1, MLH3, ZNF594, NUBPL, PXN, SPTB, GPR18, KIAA0319L, UBC, SNX27, SAXO6, CAPN5, UPF2, NARS2, PDE5A, AVPR1A, INPPL1, HIPK1, HLTF, PTP4A1, KIAA0232, SLC38A10, SLC68A1, SPIB, BEND5, BTBD19, SLC9A7, PAWR, TRA2B, TENT5C, PATL1, SLX4IP, RILPL2, ZBTB7B, PDIA5, RBM45, FNBP1L, PARD3, ZCCHC4, SHFL, ANXA2R, RAD51, SNX25, ADCY7, BRCA2, ATG4C, RAB30, SRFBP1, ANKRD33B, MSL1, PREX1, ZNF226, CDC14B, CRPPA, PALM2AKAP2, SLC9B2, CABP4, SACK1H, NOTCH1, ITGA2, AFF3, BACH2, FHIP1B, BEND2, ITPRIP, OTULINL, FLNA, ZNF12, HEXIM1, RFC3, JOSD2, HSF5, ITGA2B, LIN9, RPS6KA4, ZNF626, TNFSF12, E2F5, SERPINB9, PALS1, EGF, ZNF175, ZNF41, IFT74, ZNF547, TRIM8, ZNF285, MAP3K11, MMP24OS, LMLN, SC5D, C11orf71, DYNLT2, ZNF239, KBTBD3, ZC3H12B, MARK2, MAP3K7CL, C5orf24, MELK, PYCR3, HLA-DQA1, IKZF2, ZNF418, CITED2, CD24, GPR27, STRBP, TMA16, TMEM42, PLXNB1, MAP2, DNM3, PPM1M, SLC38A11, ATP8B3, ZBTB5, IGF2BP3, PCSK6, TLE4, PODXL, PGPEP1, ESM1, EIF5, ACER2, RFC4, ABLIM3, NT5C3A, MLLT1, ZNF530, EXTL3, CCDC191, TUBB1, TGDS, C1orf216, PNPLA2, VEPH1, GORAB, GIT1, NIPSNAP3B, PPP1R15B, PER3, SEC22A, TCF4, PHAF1, MTBP, PTPRK, IL9R, ADGRB2, MIPEP, ITGB3, FUT8, GALC, IRF4, GATA2, ZNF571, GRIP1, HIC1, HSPA12A, AKAP13, CCDC32, ZNF503, DNAJC5, RAB40C, PTGER2, KANK3, LRWD1, ESAM, CBR3, TSPAN14, MAPDA, ARL8A, HPSE, RHBDD1, NCLN, NUP88, PF4, RIN3, MIEF2, RAD1, EFCAB13, SLC2A11, KBTBD8, VSIR, WDR75, BEND4, SUFU, NHLRC4, GATAD2A, ZNF613, CDK16, LAMP5, SLC4A2, GPRIN1, SLC35B1, IL7, FAM156B, MTMR3, ZNF814, SCAMP4, DIPK1B, PFKFB2, C7orf25, PEG10, CFAP418, TSC22D4, ELOVL7, TTC8, PKIG, AP5B1, MAP1S, CCDC50, BCL7A, TMEM156, ZNF546, GINS1, NPIPA3, SPNS1, ZNF555, GPR146, METTL1, PDSS1, CCNG2, TNFAIP3, KIF1C, MROH8, SPRY1, ABR, USPL1, STRIP2, CCDC15, ZNF232, SPA17, BIN2, TSEN2, EHD4, DAPK3, ADAM19, MRC1, ADAT3, ZNF135, LTB4R, CBY1, MT-ND6, ZNF525, NEIL2, UBE2S, GET1, FLT1, SLC12A2, ZNF736, AP1S3, CFAP161, RGPD2, NCBP2AS2, UBXN2B, HADH, GNPTAB, PHTF2, LCN10, OGFR, PARP2, MACC1, PHC2, GGT1, AFAP1L2, DUSP28, ZNF668, ZNF726, ZNF671, SAV1, DLEU7, ITGA10, TBL1X, NOC3L, YIPF4, RABGGTA, CD79B, C2CD2L, ZNF443, PER2, ZNF441, GPR155, DENND5B, SMC2, ZNF80, NME7, CEBPE, LRPAP1, ZNF391, MATR3, CPQ, FAABTP, RNF31, CSRNP1, NUP35, FBLN2, PER1, THRA, CENPE, PRKAR2B, LRFN1, L1TD1, ZNF280B, ZNF17, CD72, TREML1, CXCR6, ZNF57, H6PD, RCCD1, TPD52, THAP6, SOCS4, ITGA5, PLA2G12A, SHISAL2A, MTX1, CCSER1, DHTKD1, RNF149, SYTL4, HSPBP1, ZNF14, ZNF763, TMEM68, ZNF614, SLC35E4, MYO1B, KCNQ1, N4BP3, ZNF492, LYPLAL1, PPBP, ITGB2, ZFP30, TEX9, MTCL1, CDK14, TAF1A, H3-7, JAM3, GRAP2, FXR2, MBNL3, ZNF772, SPX, FBXL19, SLC45A3, EIF1, TPRN, PCDH9, PLEC, ZNF501, MVK, ALOX12, EIF2S3B, ORC1, TNIP1, ARHGEF11, MZB1, DMTN, ZFP3, CPD, GRK2, ZNF749, ALDH5A1, PARPBP, IRS2, TIMM21, ZNF132, MARCHF3, CLCN4, TONSL, ZNF879, ELL3, PKN1, TSPAN3, OS9, PTK2, MBOAT7, DBNDD1, SMIM8, HLA-DOA, ZNF77, SGO1, MSRB2, TRAF4, MCOLN1, YARS2, FAM53C, KL, DHRS7, CDCA8, ORC5, LAIR2, EFCAB7, CEP44, BBOF1, CD200, KTI12, ARHGAP30, TSC22D1, ZNF701, ZFP82, ZNF439, RUSC1, CADM1, AGFG1, CCDC34, RGS5, ZNF442, ENDOD1, ZDHHC23
